Paper: PMC12736380
Gene lists read by software from the paper's tables and supplementary files (Rummagene). Names were converted to human gene symbols, whatever the organism studied; row order is not kept.

Column: pharmaceutics-17-01590.nxml-Table_2-Gene
Genes (5): ID1 ID2 INHBA RUNX2 YWHAZ
